Gene lists read by software from the paper's tables and supplementary files (Rummagene). Names were converted to human gene symbols, whatever the organism studied; row order is not kept.

Genes (5): IL10 RUNX2 BGLAP IL6 GAPDH
Column: v1.xml-1-gene

Paper: PMC13670797
